Gene lists read by software from the paper's tables and supplementary files (Rummagene). Names were converted to human gene symbols, whatever the organism studied; row order is not kept.

Genes (7): AKT3, CD274, CD80, FYN, GRAP2, MAP3K8, TRIB3
Column: v1.xml-Table_1-Genes

Paper: PMC13703632
